Paper: PMC6075738 (part 15 of 18)
Gene lists read by software from the paper's tables and supplementary files (Rummagene). Names were converted to human gene symbols, whatever the organism studied; row order is not kept.

Column: NIHMS977848-supplement-6.xlsx-Teratomas_to_Pure_Embryonals-Unnamed_11
Caption: we defined a ranked series of miRNAs that distinguish seminoma, EC, and other NSGCTs (**Table S5**)
Genes (2256): A4GALT AACS AAMP AARS2 AARSD1 AASS AATF ABCB7 ABCB8 ABCF2 ABCG2 ABHD12B ABRACL ABT1 ACBD7 ACER2 ACHE ACOT13 ACOT4 ACOT7 ACOT8 ACOXL ACSBG2 ACSL3 ACSL6 ACTL8 ACTR3B ACTR5 ACTR6 ACVR1C ADAD2 ADAT3 ADIPOR1 ADORA2A ADORA2B ADRA2C ADRM1 ADSL AEN AFG1L AFG3L2 AGL AGPAT2 AGTRAP AHCYL2 AHSA1 AIFM1 AIFM2 AIMP1 AIMP2 AIRE AK2 AKAP1 AKIRIN1 AKR1B1 ALDH7A1 ALDOA ALG3 ALG6 ALG8 ALKBH1 ALKBH4 ALOX12 ALPG ALPL ALPP ALYREF AMD1 AMMECR1 ANAPC10 ANAPC11 ANKRD39 ANKRD55 ANKRD9 AP1M2 AP1S1 AP2B1 AP2M1 AP5Z1 APIP APOBEC3D APOBEC3F APOBEC3G APOC1 APOC4 APOE APOO ARF3 ARFGEF1 ARG2 ARGFX ARHGAP33 ARHGAP8 ARHGDIG ARHGEF16 ARID3B ARMC10 ARMC6 ARPC1A ARPC1B ARPC3 ARPC5L ARRB1 ARRDC2 ARSL ARX ASH2L ASIC3 ASNS ASPHD1 ASRGL1 ATAD3A ATAD3B ATAD3C ATG10 ATG16L1 ATG3 ATG4D ATG5 ATG9B ATIC ATP12A ATP23 ATP5F1B ATP5F1C ATP5IF1 ATP5MC1 ATP5MC3 ATP5ME ATP5MF ATP5MG ATP5MJ ATP5MK ATP5PB ATP5PD ATP5PF ATP5PO ATP6V0A4 ATP6V0B ATP6V0E1 ATP6V1F ATP6V1G1 ATRIP ATXN7L1 AUH AUNIP AUP1 AURKA AURKAIP1 AURKB AVP B3GNT7 B4GALNT2 BAK1 BANF1 BARX1 BATF3 BAX BBC3 BCAP31 BCAS2 BCAT1 BCCIP BCL10 BCL2L13 BCL7B BEND3 BFAR BFSP2 BHLHE23 BHMT2 BIK BIRC5 BLM BLMH BNIP1 BNIP3 BOLA2 BOLA3 BOP1 BORA BRAF BRAP BRAT1 BRDT BRI3 BRI3BP BRIX1 BRMS1 BSG BSND BSPRY BTBD18 BTF3 BTF3L4 BTLA BUD23 BUD31 BYSL C10orf95 C12orf56 C12orf60 C17orf75 C18orf21 C19orf53 C1GALT1 C1QBP C1orf122 C1orf174 C2CD4C C2CD5 C5orf47 C5orf58 C7orf57 C8orf76 C9orf40 C9orf85 CA4 CAAP1 CABYR CACYBP CALB1 CAMKV CAMP CAMTA1 CAP1 CAPZB CARD11 CARMIL2 CARS1 CASQ1 CATSPER3 CATSPERG CATSPERT CATSPERZ CBR3 CBS CBX3 CCDC124 CCDC134 CCDC137 CCDC172 CCDC43 CCDC51 CCDC59 CCDC63 CCDC81 CCDC86 CCDC9 CCL26 CCM2 CCNA1 CCNA2 CCNB1 CCNB2 CCNC CCND3 CCNE1 CCNF CCNP CCNQ CCT2 CCT3 CCT4 CCT5 CCT6A CCT7 CCT8 CD1D CD300LB CD320 CD70 CD9 CDA CDC123 CDC16 CDC20 CDC25A CDC45 CDC6 CDCA3 CDCA7L CDCA8 CDHR1 CDK2AP2 CDK5 CDK7 CDKL4 CDT1 CDV3 CEBPZ CENATAC CENPA CENPH CENPM CENPN CENPP CENPW CEP72 CEP78 CERT1 CETN3 CFAP251 CFAP298 CFAP95 CFLAR CHAC1 CHAC2 CHAF1A CHCHD1 CHCHD2 CHCHD3 CHCHD4 CHD1L CHEK1 CHEK2 CHFR CHORDC1 CHRM5 CHRNA5 CHRNB4 CHST12 CHST4 CHST7 CHST8 CIAO2A CINP CISD1 CKMT1A CKS1B CKS2 CLC CLCN1 CLDN6 CLEC12B CLEC2L CLEC4G CLEC9A CLN6 CLP1 CLPB CLPP CLPX CLTA CMSS1 CNBP CNIH4 CNMD CNOT11 CNOT3 CNPY2 CNR2 COA4 COA6 COA7 COASY COL20A1 COL28A1 COMMD10 COMMD4 COMTD1 COPS3 COQ10B COQ3 COQ4 COX17 COX4I1 COX5A COX5B COX6A1 COX6B1 COX6C COX7A1 COX7A2 COX7B COX7C COX8A COXFA4 CPLX1 CPNE7 CPSF3 CPSF4 CR1L CRB3 CREBL2 CRIP1 CRIPTO CRIPTO3 CRYBA4 CRYBB1 CRYBB3 CRYGB CSE1L CSH1 CSH2 CSNK2B CSTF2 CTAGE4 CTDP1 CTH CTNS CTPS1 CTRL CTSV CTTN CTU2 CUL1 CUTC CWF19L1 CYCS CYP2S1 DAGLB DAP3 DAZAP1 DBF4 DCAF4 DCPH1 DCTN5 DCTPP1 DCUN1D5 DCXR DDIAS DDIT3 DDOST DDT DDTL DDX10 DDX18 DDX20 DDX25 DDX31 DDX39A DDX4 DDX41 DDX43 DDX47 DDX51 DDX54 DDX55 DDX56 DENND3 DENR DERL2 DESI1 DFFA DHODH DHX34 DHX37 DIABLO DIAPH1 DIAPH2 DIMT1 DISP3 DKC1 DLAT DLD DLEU7 DLG3 DLGAP3 DLGAP5 DLL3 DMAP1 DMRTB1 DNAAF11 DNAJA3 DNAJA4 DNAJB11 DNAJB6 DNAJC11 DNAJC15 DNAJC19 DNAJC2 DNAJC25 DNAJC5G DNAJC7 DNAJC8 DND1 DNMT3B DNMT3L DNTT DNTTIP2 DOC2A DOCK6 DOHH DOLPP1 DPH2 DPH6 DPM1 DPPA2 DPPA3 DPPA4 DPPA5 DPY30 DRAXIN DRG1 DSCC1 DTD1 DTX2 DTYMK DUS1L DUS3L DUSP14 DUSP16 DUSP5 DYSF E4F1 EBNA1BP2 EBP EBPL ECE2 ECI1 ECPAS EDEM2 EEF1E1 EFCAB10 EFTUD2 EGR4 EIF2B3 EIF2S2 EIF3B EIF3D EIF3G EIF3I EIF3K EIF3M EIF4A1 EIF4A3 EIF4E2 EIF5A EIF5AL1 EIF5B EIF6 ELAC2 ELOA ELOB ELOC EMC6 EMC7 EMC8 EME1 EMG1 EML2 EN1 ENO1 ENSA ENTR1 ENY2 EPHA8 EPHB4 EPO EPRS1 ERCC6L ERH ERI3 ERP29 ERRFI1 ESCO1 ESRRA ESRRB ETF1 ETV4 EVPLL EXD1 EXO1 EXOSC1 EXOSC2 EXOSC3 EXOSC4 EXOSC5 EXOSC7 EXOSC8 EXOSC9 EZR F11 F11R F12 F2RL1 FABP5 FADS3 FAF1 FAHD2A FAM124A FAM131B FAM133A FAM151A FAM222B FAM228A FAM50A FAM9C FANCD2 FARSB FASTKD1 FASTKD4 FAU FBL FBLL1 FBP1 FBXL20 FBXO22 FBXO36 FCGBP FDXR FEN1 FGD4 FGF19 FGF4 FGFR3 FGFR4 FIBCD1 FKBP4 FLAD1 FLVCR1 FMO5 FOSL1 FOXA3 FOXB2 FOXD3 FOXE3 FOXH1 FOXI3 FOXM1 FOXR1 FOXRED1 FRAT1 FRAT2 FSCN1 FUNDC1 FUS FXN FXR1 FXYD4 FXYD5 FZD5 G3BP1 G6PC3 GAB4 GABARAPL1 GABRB3 GAD2 GADD45A GADD45GIP1 GAL GALE GALNT6 GALR2 GAPDH GAR1 GARIN1B GARIN2 GARIN5A GATD3 GBX2 GCAT GCGR GCH1 GCM1 GCNA GCNT2 GCSH GDF3 GDPD2 GEMIN6 GEMIN7 GET4 GFPT1 GHITM GID4 GIGYF1 GINS1 GINS3 GJA10 GJB7 GK GK3 GLB1L3 GLDC GLMN GLO1 GLRX3 GLS2 GLT1D1 GLUD1 GMNN GMPS GNL2 GNL3 GNPDA1 GNPNAT1 GOT1 GP5 GPATCH3 GPATCH4 GPBP1L1 GPC4 GPI GPN3 GPR19 GPR3 GPRC5D GPRC6A GPS1 GPX1 GPX2 GRAMD1A GRB7 GRK3 GRK6 GRM4 GRPEL1 GRSF1 GSG1 GSPT1 GSTO1 GSTZ1 GTF2A2 GTF2F2 GTF3A GTF3C1 GTF3C5 GTF3C6 GTPBP10 GTPBP3 GTPBP4 GTPBP8 GTSF1 GUCA1A H1-5 H2AC17 H2BC12 H2BW2 H3C14 H3C4 H3C8 HACL1 HAP1 HASPIN HAT1 HAUS1 HAUS7 HAUS8 HCAR1 HCCS HCN2 HDAC1 HDGFL1 HDHD5 HELLS HENMT1 HESX1 HGH1 HIKESHI HK1 HMBS HMGA1 HMGB3 HMMR HMX1 HNRNPA1 HNRNPAB HNRNPC HNRNPD HNRNPL HORMAD1 HOXA1 HOXB1 HOXC13 HPDL HPRT1 HRG HRH3 HRK HROB HSBP1L1 HSCB HSD17B10 HSD17B4 HSP90AA1 HSP90B1 HSPA14 HSPA4 HSPA5 HSPA8 HSPA9 HSPD1 HSPE1 HTR1D HTR3A HUS1 HUS1B HYAL4 HYKK HYLS1 HYOU1 HYPK ICMT ICOSLG IDH1 IDH3A IFITM1 IFITM3 IFRD1 IL13RA2 IL23A IL6 ILRUN IMMT IMP3 IMP4 IMPA2 INA ING2 INO80E INPP5D INTS11 INTS13 IQSEC2 IRX4 ISCA1 ISM2 ISOC2 ITLN2 ITPA IZUMO2 JADE2 JARID2 JPH3 JPT1 KARS1 KASH5 KAT7 KATNB1 KCMF1 KCNC4 KCNG3 KCNK12 KCTD2 KDF1 KDM1A KDM2B KDM4C KDM4E KDM7A KGD4 KHDC1L KHDC3L KHSRP KIAA2013 KIF17 KIF22 KIF2C KLF16 KLF17 KLHL17 KLHL18 KLK13 KLK8 KLRG2 KNG1 KNOP1 KNSTRN KPNA2 KPNB1 KRT18 KTI12 L1TD1 LAGE3 LAPTM4B LARGE2 LARP1 LARP1B LARP7 LARS1 LAS1L LCMT1 LCP1 LDHA LDHB LDHD LDLRAP1 LEFTY1 LEMD2 LHFPL4 LHX3 LIAS LIG3 LIM2 LIMK2 LIN28A LIN28B LIPT2 LMAN2 LMBR1L LMNB1 LOXHD1 LPCAT1 LPCAT4 LRIF1 LRP4 LRPPRC LRRC34 LRRC47 LRRC56 LRRC59 LRRC61 LRRC69 LRRIQ4 LRWD1 LSG1 LSM12 LSM3 LSM4 LSM5 LSM6 LSM7 LSMEM2 LSR LTV1 LUZP4 LVRN LY6K LYAR LYPLA2 M6PR MAD1L1 MAD2L2 MAFA MAFG MAGOH MAGOHB MAK16 MALSU1 MAN1C1 MANEAL MAP3K15 MAP4K1 MAP7D3 MAPK12 MAPKAP1 MAPKAPK5 MATK MBD3 MBD3L2 MBD3L5 MCL1 MCM10 MCM5 MCM7 MCRIP2 MCRS1 MCTS1 MCUB MCUR1 MDH2 MECR MED15 MED18 MED19 MED9 MEIOB MEMO1 MEPCE MERTK METAP2 METTL1 METTL13 METTL2A METTL5 MFSD2B MGST1 MICB MICOS10 MID1IP1 MIF MIIP MIS18A MIX23 MKRN1 MLKL MLN MLX MMACHC MMADHC MMP15 MMP17 MMP24 MNAT1 MNMIP1 MOG MOSPD1 MPHOSPH10 MPHOSPH6 MPLKIP MPP2 MPV17L2 MRM1 MRM2 MRM3 MRPL1 MRPL10 MRPL11 MRPL12 MRPL13 MRPL14 MRPL15 MRPL16 MRPL17 MRPL18 MRPL2 MRPL20 MRPL21 MRPL22 MRPL23 MRPL27 MRPL3 MRPL30 MRPL32 MRPL34 MRPL37 MRPL38 MRPL39 MRPL4 MRPL40 MRPL41 MRPL42 MRPL44 MRPL46 MRPL47 MRPL48 MRPL51 MRPL55 MRPL57 MRPL58 MRPL9 MRPS11 MRPS12 MRPS15 MRPS16 MRPS17 MRPS18C MRPS2 MRPS22 MRPS23 MRPS24 MRPS26 MRPS30 MRPS31 MRPS33 MRPS34 MRPS35 MRPS5 MRPS7 MRPS9 MRS2 MRTO4 MS4A15 MSH2 MSH6 MSS51 MSTO1 MT1A MT1E MT1F MT1G MT1H MT1M MT1X MT2A MTA3 MTCH2 MTFP1 MTFR1 MTFR2 MTG1 MTHFD1 MTHFD1L MTHFD2 MTHFS MTIF2 MTM1 MTMR14 MTMR8 MTOR MTREX MTX1 MUC12 MUC4 MUTYH MYBBP1A MYBL2 MYCBP MYCN MYG1 MYH13 MYH7B MZT1 N4BP3 NAA10 NAA50 NACA2 NACC1 NADK NAMPT NANOG NANS NAP1L1 NARS1 NASP NAT10 NAT16 NATD1 NCAPD3 NCAPG2 NCBP2 NCEH1 NCKIPSD NCLN NCR1 NDUFA12 NDUFA13 NDUFA2 NDUFA6 NDUFA7 NDUFA8 NDUFA9 NDUFAB1 NDUFAF4 NDUFAF6 NDUFAF7 NDUFB10 NDUFB11 NDUFB2 NDUFB3 NDUFB5 NDUFB6 NDUFB7 NDUFB8 NDUFB9 NDUFC2 NDUFS5 NDUFS6 NDUFS7 NDUFV1 NDUFV2 NEFH NEK3 NF2 NFATC2IP NFE2 NFE2L3 NFKB2 NFKBIB NFU1 NFYC NGB NGDN NGEF NHEJ1 NHP2 NIF3L1 NIFK NIP7 NIPA2 NIT2 NKAP NKX2-8 NLE1 NLRP11 NLRP12 NLRP2 NLRP4 NLRP7 NME1 NME2 NMI NMRK2 NOB1 NOBOX NOC2L NOC4L NOCT NODAL NOL10 NOL7 NOLC1 NOM1 NOP10 NOP14 NOP16 NOP2 NOP56 NOP58 NOPCHAP1 NPAS1 NPC1 NPLOC4 NPM1 NPPB NPTX2 NR2C1 NR5A1 NR5A2 NRBF2 NRDC NRG1 NRIP3 NRN1L NRROS NSDHL NSMAF NSUN2 NSUN4 NSUN5 NT5C NTMT1 NTPCR NUCLEOLIN NUDC NUDCD1 NUDT1 NUDT15 NUDT5 NUFIP1 NUP107 NUP205 NUP35 NUP37 NUP50 NUP54 NUP85 NUP88 NUS1 NUTF2 NUTM1 NUTM2G NVL NXF2 NYX OAZ3 OGDHL OGFOD2 OIP5 OLAH OMA1 OMP OOEP OR1E1 OR3A3 ORAI1 ORC1 ORC5 ORC6 OTOA OTUD1 OVCA2 OVOL2 OXNAD1 OXT PA2G4 PABPC1L2A PABPC1L2B PABPC4 PABPN1 PACSIN1 PAGE2B PAICS PAK1 PAK1IP1 PAM16 PAPOLB PARK7 PARL PARN PARP1 PARPBP PARS2 PBDC1 PBX4 PCBP1 PCBP2 PCDHA13 PCED1B PCGF1 PCGF6 PCMT1 PCNA PCSK1 PCSK5 PDAP1 PDCD2L PDCL PDCL2 PDCL3 PDE6G PDF PDGFA PDHA1 PDHB PDHX PDIA4 PDIA6 PDK3 PDSS1 PEBP1 PELP1 PES1 PFAS PFDN2 PFDN4 PFDN6 PFKP PFN1 PGAM1 PGAM4 PGAM5 PGAP6 PGD PGK1 PGM2 PGP PHAX PHB1 PHB2 PHC1 PHF5A PHKA1 PHLDA2 PHLDA3 PHOSPHO1 PIAS2 PIF1 PIGL PIK3CB PIM1 PIM2 PIN4 PINX1 PIPOX PITHD1 PITPNB PITPNC1 PITPNM2 PIWIL1 PIWIL3 PKD1L1 PKMYT1 PLA2G10 PLAA PLAAT3 PLAC8L1 PLAU PLBD1 PLEKHA8 PLEKHB2 PLK1 PLK3 PLK5 PLLP PMAIP1 PMM2 PMPCB PNKD PNMA5 PNO1 PNPLA5 POC5 PODXL POLD1 POLE2 POLM POLR1C POLR1D POLR1G POLR2D POLR2F POLR2H POLR2I POLR2J POLR3G POLR3K POLRMT POMC POMP POP7 POR PORCN POU3F1 POU5F1 POU5F1B PPA1 PPAN PPARGC1B PPCDC PPIA PPIAL4C PPIAL4G PPIF PPIH PPIL1 PPM1G PPM1H PPM1N PPP1CA PPP1CC PPP1R14B PPP1R2C PPP1R8 PPP2CA PPP2R1B PPP4C PQBP1 PRAMEF1 PRAMEF11 PRAMEF12 PRAMEF2 PRAMEF20 PRAMEF4 PRAMEF6 PRAMEF8 PRB3 PRDM14 PRDM9 PRDX1 PREB PRELID1 PRELID3B PRIM1 PRKACG PRKCG PRKCZ PRMT1 PRMT3 PROCA1 PROCR PROSER1 PRPF19 PRPF38A PRPS1 PRPS2 PRPSAP1 PRPSAP2 PRR13 PRR19 PRR22 PRR23B PRR35 PRR5-ARHGAP8 PRSS41 PSAT1 PSEN2 PSMA1 PSMA2 PSMA3 PSMA4 PSMA5 PSMA6 PSMA7 PSMB1 PSMB2 PSMB3 PSMB4 PSMB6 PSMB7 PSMC1 PSMC2 PSMC3 PSMC3IP PSMC4 PSMC5 PSMC6 PSMD1 PSMD10 PSMD11 PSMD12 PSMD13 PSMD14 PSMD3 PSMD4 PSMD6 PSMD7 PSMD8 PSME3 PSME4 PSMG1 PSMG2 PSMG3 PSMG4 PSORS1C2 PSRC1 PSTK PTBP1 PTCD1 PTCH2 PTDSS2 PTGES2 PTGES3 PTMA PTPN12 PTPN2 PTPRR PTRH2 PTS PTTG1 PUM3 PUS1 PUS3 PUSL1 PWP2 PWWP2A PXN PYGB PYGL PYM1 QRICH2 RAB11FIP4 RAB15 RAB3B RAB43 RAB5IF RAB6A RAB7A RABGGTB RAC3 RACK1 RAD51 RAD54L RALA RAMAC RAN RANBP1 RANGAP1 RANGRF RAP1GAP2 RARS1 RASGEF1A RASGRP2 RASL10A RBFA RBM14 RBM15 RBM17 RBM19 RBM28 RBM3 RBM34 RBM38 RBM8A RBMXL2 RBPJ RBPMS2 RCC1 RCC1L RCC2 RCE1 RCL1 RECQL4 REEP4 REEP6 RELL2 RENBP RESF1 REXO2 REXO4 RFC2 RFC3 RFC5 RFT1 RFWD3 RGCC RHEB RHEBL1 RHOF RHOXF1 RHOXF2B RIDA RINT1 RIOK2 RMND1 RMND5B RNASEH1 RND2 RNF113A RNF114 RNF125 RNF126 RNF138 RNF181 RNF187 RNF19B RNF220 RNF34 RNF44 RNPS1 ROMO1 RP9 RPA2 RPA3 RPAP3 RPF1 RPF2 RPGRIP1 RPL10 RPL11 RPL12 RPL14 RPL19 RPL23 RPL23A RPL24 RPL26 RPL26L1 RPL27 RPL27A RPL3 RPL31 RPL35 RPL36A RPL37 RPL38 RPL39 RPL39L RPL3L RPL8 RPLP0 RPLP2 RPN1 RPN2 RPP21 RPP25 RPP38 RPP40 RPS13 RPS14 RPS16 RPS17 RPS18 RPS19BP1 RPS2 RPS21 RPS23 RPS24 RPS26 RPS27A RPS3 RPS6KA1 RPS6KL1 RPS7 RPS8 RPSA RPSA2 RPUSD1 RPUSD2 RPUSD3 RRAD RRAS2 RRM2B RRP1 RRP12 RRP15 RRP7A RRP9 RRS1 RSKR RSL1D1 RSL24D1 RTBDN RTCA RTN4IP1 RTP3 RTRAF RUMY1 RUMY2 RUMY4 RUVBL1 RYR1 SAAL1 SACK1D SACK1F SACK1H SAMM50 SAP18 SAPCD2 SARNP SART1 SBDS SCGB1D2 SCNM1 SDHAF3 SDHB SDHD SEC14L4 SEC14L5 SEC61B SEC61G SEH1L SELENOI SEMA4C SEMA6A SENP2 SEPHS1 SEPHS2 SERBP1 SERPINB9 SERPINE1 SESN1 SESN2 SET SEZ6 SF3A3 SF3B6 SFT2D1 SH2B2 SH2D3A SH2D5 SHC3 SHISA5 SHISAL2A SHOC1 SHOX SHPK SIGIRR SINHCAF SIRT1 SKA3 SLC12A3 SLC12A9 SLC16A1 SLC16A10 SLC16A3 SLC16A9 SLC25A1 SLC25A16 SLC25A18 SLC25A19 SLC25A29 SLC25A3 SLC25A33 SLC25A35 SLC25A38 SLC25A39 SLC25A42 SLC25A44 SLC25A47 SLC25A5 SLC27A4 SLC29A2 SLC30A2 SLC35B1 SLC35F2 SLC35F6 SLC37A3 SLC37A4 SLC39A1 SLC39A10 SLC3A2 SLC45A4 SLC47A1 SLC4A11 SLC52A1 SLC52A2 SLC52A3 SLC5A5 SLC5A6 SLC66A2 SLC66A3 SLC68A1 SLC6A3 SLC6A6 SLC6A8 SLC7A3 SLC7A5 SLC8B1 SLC9A1 SLCO1B1 SLCO4A1 SLCO5A1 SLIRP SLX1B SLX9 SMAGP SMG5 SMIM12 SMN2 SNAP23 SND1 SNF8 SNRNP40 SNRPA SNRPA1 SNRPB SNRPC SNRPD1 SNRPD3 SNRPE SNRPF SNRPG SNTG2 SNU13 SNX2 SNX24 SNX5 SNX8 SOWAHD SOX13 SOX15 SOX2 SP8 SPAG5 SPANXC SPATA22 SPATA24 SPATA31A1 SPATS1 SPC25 SPDYE6 SPECC1 SPHK1 SPIC SPINK2 SPINT1 SPINT2 SPMAP2 SPMIP9 SPOUT1 SPRED2 SPRY4 SPSB2 SPZ1 SREBF1 SRM SRMS SRP19 SRRD SRRT SRSF2 SRSF3 SRSF7 SRSF9 SSB SSBP1 SSU72 SSX2 SSX4 ST8SIA5 STAG3 STAR STARD7 STC2 STIL STIP1 STK10 STK31 STK35 STMN1 STOM STOML2 STRAP STRBP STX3 SUB1 SUCLA2 SUGT1 SULT1A3 SULT4A1 SUMO1 SUMO2 SUN3 SUPT4H1 SUPV3L1 SURF2 SURF6 SUSD2 SUSD3 SV2C SWSAP1 SYAP1 SYCP3 SYN2 SYN3 SYNGR3 SYT12 SYT2 TACC3 TACO1 TAF10 TAF12 TAF13 TAF1D TAF4B TAF6 TAF7L TAF9 TAGLN2 TALDO1 TARBP2 TARDBP TARS1 TBC1D23 TBC1D7 TBCA TBCB TBCD TBCE TBK1 TBL3 TBPL2 TCEA1 TCERG1L TCF15 TCF7 TCL1B TCOF1 TCP1 TDRD1 TDRD6 TDRD9 TEAD4 TEC TEDC1 TEFM TENT5B TEPSIN TERF1 TERT TESK2 TESMIN TET1 TEX10 TEX11 TEX13B TEX14 TEX19 TFAM TFAP2C TFAP4 TFB1M TFB2M TFCP2L1 TFDP2 TFIP11 TGIF1 TGM7 TGS1 THAP4 THOC3 THOC5 THOC6 THOP1 TICRR TIGAR TIMCC TIMM10 TIMM13 TIMM17A TIMM17B TIMM22 TIMM44 TIMM50 TIMM8A TIMM8B TIMM9 TIMP4 TIPIN TJP2 TJP3 TKT TLCD1 TM4SF19 TMA16 TMC1 TMC7 TMEM11 TMEM126A TMEM154 TMEM160 TMEM177 TMEM183A TMEM201 TMEM258 TMEM31 TMEM41B TMEM52 TMEM53 TMEM69 TMX2 TNFRSF8 TNFSF9 TNIP2 TNK2 TNNI3 TNNT1 TOE1 TOMM22 TOMM40 TOMM7 TOP1MT TPCN2 TPD52 TPI1 TPM3 TPO TPRN TPRX1 TPST2 TRABD TRAF4 TRAP1 TRAPPC2L TRIAP1 TRIB3 TRIM11 TRIM16 TRIM28 TRIM43 TRIM49 TRIM49D2 TRIM58 TRIM60 TRIM61 TRIM65 TRIML2 TRIP13 TRIT1 TRMT1 TRMT10C TRMT6 TRMT61A TRNAU1AP TRNP1 TRPM2 TRUB2 TSACC TSBP1 TSEN54 TSFM TSGA10IP TSKS TSLIG1 TSLIG2 TSPAN33 TTC1 TTC19 TTC4 TTF1 TTLL12 TTLL4 TUBA1B TUBA1C TUBA3D TUBB4B TUBG1 TUFM TULP2 TXN TXNDC12 TXNDC17 TXNDC9 TXNL4A TXNRD1 TYW3 U2AF1 UBA52 UBAC1 UBALD2 UBAP2 UBASH3B UBB UBE2C UBE2D2 UBE2F UBE2G1 UBE2I UBE2J2 UBE2M UBE2N UBE2O UBE2Q2 UBE2S UBE2T UBIAD1 UBL4A UBN2 UBQLN1 UBXN8 UCHL3 UCK2 UGP2 UGT3A2 ULBP1 ULBP2 UMODL1 UMPS UNC13A UNG UPP1 UQCRH UQCRHL URM1 USP10 USP28 USP32 USP36 USP43 USP44 USP48 USP6 USP7 UTF1 UTP11 UTP14A UTP15 UTP18 UTP4 UTP6 UTS2R UXS1 UXT VARS1 VAT1 VAV2 VBP1 VCP VCY VDAC1 VDAC2 VENTX VGF VPS25 VPS33A VPS37B VRK1 VSIG10 VSNL1 WARS1 WBP11 WDHD1 WDR12 WDR4 WDR43 WDR46 WDR5 WDR53 WDR55 WDR62 WDR74 WDR75 WDR77 WDR87 WDR97 WIPF3 WIPI2 WRAP53 WRAP73 XKR8 XRCC2 XRCC6 XTBD1 YARS1 YARS2 YBX1 YBX2 YEATS4 YIF1B YIPF1 YIPF4 YJU2 YRDC YTHDF1 YTHDF2 YWHAE YWHAH ZAN ZAR1 ZBTB2 ZBTB3 ZC3H15 ZC3HAV1 ZC3HC1 ZCCHC17 ZCCHC9 ZDHHC12 ZDHHC16 ZDHHC19 ZDHHC23 ZFAND2A ZFAND6 ZFP42 ZFP57 ZGRF1 ZIC3 ZMAT2 ZMYND19 ZMYND8 ZNF100 ZNF101 ZNF138 ZNF157 ZNF165 ZNF195 ZNF208 ZNF212 ZNF215 ZNF232 ZNF256 ZNF257 ZNF263 ZNF273 ZNF277 ZNF280A ZNF296 ZNF3 ZNF394 ZNF398 ZNF408 ZNF44 ZNF442 ZNF483 ZNF485 ZNF490 ZNF492 ZNF511 ZNF525 ZNF552 ZNF560 ZNF57 ZNF578 ZNF581 ZNF586 ZNF589 ZNF593 ZNF600 ZNF622 ZNF675 ZNF676 ZNF680 ZNF682 ZNF695 ZNF696 ZNF716 ZNF808 ZNF814 ZNF875 ZNF878 ZNF90 ZNF92 ZNHIT1 ZNHIT2 ZNHIT3 ZNRD2 ZPR1 ZSCAN10 ZSCAN2 ZSCAN21 ZSCAN4 ZSWIM3 ZYG11A ZYX

Column: NIHMS977848-supplement-6.xlsx-Teratomas_to_Pure_Embryonals-Unnamed_473; NIHMS977848-supplement-6.xlsx-Teratomas_to_Pure_Embryonals-Unnamed_818
Caption: we defined a ranked series of miRNAs that distinguish seminoma, EC, and other NSGCTs (**Table S5**)
Genes (1453): A4GALT AACS AARS2 AASS AATF ABCB8 ABCF2 ABCG2 ABHD12B ACBD7 ACER2 ACHE ACOT13 ACOT4 ACOT7 ACOT8 ACOXL ACSBG2 ACSL6 ACTL8 ACTR3B ACTR6 ACVR1C ADAD2 ADAT3 ADORA2A ADORA2B ADRA2C ADRM1 ADSL AEN AFG1L AGL AGPAT2 AGTRAP AHCYL2 AIFM2 AIRE AK4 AKAP1 AKIRIN1 ALDOA ALG6 ALOX12 ALPG ALPL ALPP ALYREF ANKRD39 ANKRD55 AP1M2 AP1S1 AP2B1 AP2M1 APIP APOBEC3D APOBEC3F APOBEC3G APOC1 APOC4 APOE APOO ARFGEF1 ARG2 ARGFX ARHGAP33 ARHGAP8 ARHGDIG ARHGEF16 ARID3B ARPC1B ARRB1 ARRDC2 ARSL ARX ASH2L ASIC3 ASNS ASPHD1 ASRGL1 ATAD3A ATAD3B ATAD3C ATG10 ATG3 ATG9B ATIC ATP12A ATP23 ATP5F1B ATP5F1C ATP5MC1 ATP5MC3 ATP5ME ATP5MF ATP5PD ATP6V0A4 ATP6V0B ATP6V1G1 ATXN7L1 AUNIP AURKA AURKAIP1 AURKB AVP B3GNT7 B4GALNT2 BAK1 BARX1 BATF3 BAX BBC3 BCAT1 BCL7B BEND3 BFSP2 BHLHE23 BHMT2 BIK BIRC5 BLM BNIP3 BOLA2 BOLA3 BOP1 BORA BRDT BRI3BP BRIX1 BRMS1 BSG BSND BSPRY BTBD18 BTF3L4 BTLA BUD23 BUD31 C10orf95 C12orf56 C12orf60 C1GALT1 C1QBP C2CD4C C2CD5 C5orf47 C5orf58 C7orf57 C9orf40 C9orf85 CA4 CAAP1 CABYR CACYBP CALB1 CAMKV CARD11 CARMIL2 CASQ1 CATSPER3 CATSPERG CATSPERT CATSPERZ CBR3 CBS CCDC124 CCDC137 CCDC172 CCDC59 CCDC63 CCDC81 CCL26 CCNA1 CCNB1 CCNB2 CCNE1 CCNF CCNP CCNQ CCT2 CCT3 CCT5 CCT6A CD1D CD300LB CD320 CD70 CD9 CDA CDC123 CDC20 CDC25A CDC45 CDC6 CDCA7L CDCA8 CDHR1 CDK5 CDK7 CDKL4 CDT1 CEBPZ CENATAC CENPA CENPH CENPN CENPP CENPW CEP78 CETN3 CFAP251 CFAP95 CHAC1 CHAC2 CHCHD2 CHCHD3 CHCHD4 CHEK2 CHFR CHORDC1 CHRM5 CHRNB4 CHST12 CHST4 CHST7 CHST8 CKMT1A CKS1B CKS2 CLC CLCN1 CLDN6 CLEC12B CLEC2L CLEC4G CLEC9A CLN6 CLPB CMSS1 CNIH4 CNMD CNR2 COA6 COA7 COL20A1 COL28A1 COMMD4 COMTD1 COX4I1 COX5A COX5B COX6A1 COX7A1 COX7A2 COX7B COX7C COXFA4 CPLX1 CPNE7 CPSF4 CR1L CRB3 CRIP1 CRIPTO CRIPTO3 CRYBA4 CRYBB1 CRYBB3 CRYGB CSH1 CSH2 CTAGE15 CTAGE4 CTH CTPS1 CTRL CTSV CYCS CYP2S1 DAZAP1 DBF4 DCAF4 DCPH1 DCTN5 DCTPP1 DCUN1D5 DCXR DDIT3 DDT DDX25 DDX31 DDX39A DDX4 DDX43 DDX54 DDX56 DENND3 DENR DESI1 DFFA DHX37 DIAPH2 DISP3 DKC1 DLAT DLEU7 DLG3 DLGAP3 DLGAP5 DLL3 DMRTB1 DNAAF11 DNAJA4 DNAJB6 DNAJC11 DNAJC15 DNAJC2 DNAJC25 DNAJC5G DNAJC7 DND1 DNMT3B DNMT3L DNTT DNTTIP2 DOC2A DOCK6 DPH2 DPH6 DPPA2 DPPA3 DPPA4 DPPA5 DRAXIN DRG1 DSCC1 DTX2 DUS1L DUSP5 DYSF EBNA1BP2 EBP EBPL ECE2 ECPAS EFCAB10 EGR4 EIF2S2 EIF3B EIF3I EIF3K EIF3M EIF4A1 EIF5A EIF5AL1 EIF6 ELOC EMC6 EME1 EMG1 EML2 EN1 ENO1 EPHA8 EPHB4 EPO ERCC6L ERP29 ERRFI1 ESCO1 ESRRA ESRRB ETV4 EVPLL EXD1 EXO1 EXOSC1 EXOSC3 EXOSC4 EXOSC5 EXOSC8 F11 F11R F12 F2RL1 FADS3 FAF1 FAM124A FAM131B FAM133A FAM151A FAM228A FAM9C FASTKD1 FASTKD4 FBXO36 FCGBP FDXR FGD4 FGF19 FGF4 FGFR3 FGFR4 FIBCD1 FKBP4 FLAD1 FLVCR1 FMO5 FOSL1 FOXA3 FOXB2 FOXD3 FOXE3 FOXH1 FOXR1 FRAT1 FRAT2 FSCN1 FUNDC1 FXN FXYD4 FXYD5 FZD5 G6PC3 GAB4 GABARAPL1 GABRB3 GAD2 GADD45A GADD45GIP1 GAL GALNT6 GALR2 GAPDH GARIN1B GARIN5A GBX2 GCAT GCGR GCH1 GCM1 GCNA GCNT2 GCSH GDF3 GDPD2 GEMIN2 GEMIN6 GET4 GFPT1 GINS1 GINS3 GJA10 GJB7 GK GK3 GLB1L3 GLDC GLMN GLRX3 GLS2 GLT1D1 GLUD1 GNL2 GNPNAT1 GOT1 GP5 GPC4 GPN3 GPR19 GPR3 GPRC5D GPRC6A GPX2 GRB7 GRK3 GRM4 GRPEL1 GSG1 GSTO1 GSTZ1 GTPBP8 GTSF1 GUCA1A H1-5 H2AC17 H2BC12 H2BW2 H3C14 H3C4 H3C8 HAP1 HASPIN HCAR1 HCCS HCN2 HDGFL1 HDHD5 HELLS HENMT1 HESX1 HK1 HMGA1 HMGB3 HMMR HMX1 HNRNPAB HORMAD1 HOXA1 HOXB1 HOXC13 HPDL HPRT1 HRG HRK HROB HSBP1L1 HSPA4 HSPA9 HSPD1 HSPE1 HTR1D HTR3A HUS1 HUS1B HYAL4 HYKK HYLS1 HYOU1 HYPK ICOSLG IFITM1 IFITM3 IFRD1 IL13RA2 IL23A IL6 ILRUN IMP4 IMPA2 INA INPP5D IQSEC2 IRX4 ISCA1 ISM2 ISOC2 ITLN2 JADE2 JARID2 JPH3 JPT1 KASH5 KAT7 KCNC4 KCNG3 KCNK12 KDF1 KDM7A KGD4 KHDC1L KHDC3L KIF17 KIF2C KLF17 KLHL17 KLRG2 KNG1 KPNA2 KRT18 KTI12 L1TD1 LAGE3 LARGE2 LARP1B LARS1 LCP1 LDHA LDHB LDHD LDLRAP1 LEFTY1 LHFPL4 LHX3 LIG3 LIM2 LIN28A LIN28B LMAN2 LMNB1 LOXHD1 LPCAT1 LPCAT4 LRP4 LRPPRC LRRC34 LRRC47 LRRC56 LRRC61 LRRC69 LRRIQ4 LRWD1 LSM12 LSMEM2 LSR LUZP4 LY6K LYAR LYPLA2 MAD2L2 MAFA MAGOH MAGOHB MALSU1 MAN1C1 MANEAL MAP3K15 MAP4K1 MATK MBD3L2 MCM10 MCM7 MCRIP2 MCUB MCUR1 MDH2 MEIOB MFSD2B MGST1 MICB MID1IP1 MIF MIIP MIS18A MIX23 MKRN1 MLKL MLN MMP15 MMP17 MMP24 MNMIP1 MOG MOSPD1 MPV17L2 MRM1 MRPL11 MRPL12 MRPL14 MRPL15 MRPL16 MRPL17 MRPL18 MRPL2 MRPL20 MRPL21 MRPL22 MRPL23 MRPL27 MRPL32 MRPL37 MRPL38 MRPL39 MRPL4 MRPL41 MRPL42 MRPL47 MRPL48 MRPL51 MRPL58 MRPS12 MRPS15 MRPS17 MRPS23 MRPS24 MRPS30 MRPS33 MRPS34 MRPS5 MRS2 MRTO4 MS4A15 MSH2 MSH6 MSTO1 MT1A MT1E MT1F MT1G MT1H MT1M MT1X MT2A MTFP1 MTFR2 MTHFD1 MTHFD2 MTHFS MTIF2 MTM1 MTOR MUC12 MUC4 MUTYH MYBBP1A MYBL2 MYCBP MYCN MYH13 MYH7B N4BP3 NAA10 NACC1 NANOG NANOGNB NANS NASP NAT16 NATD1 NCAPD3 NCBP2 NCEH1 NCR1 NDUFA12 NDUFA2 NDUFA6 NDUFA8 NDUFA9 NDUFAB1 NDUFAF4 NDUFAF7 NDUFB11 NDUFB2 NDUFB9 NDUFC2 NDUFS5 NDUFS6 NDUFV2 NEFH NEK3 NF2 NFE2 NFE2L3 NFKB2 NGB NGEF NHP2 NIFK NIP7 NIT2 NKX2-8 NLE1 NLRP11 NLRP12 NLRP2 NLRP4 NLRP7 NME1 NME2 NMI NMRK2 NOBOX NOC2L NOC4L NOCT NODAL NOL7 NOP10 NOP16 NOP2 NOP56 NOP58 NOPCHAP1 NPAS1 NPM1 NPPB NPTX2 NR4A3 NR5A1 NR5A2 NRDC NRG1 NRIP3 NRN1L NRROS NSDHL NSMAF NSUN2 NSUN4 NSUN5 NT5C NTMT1 NUDC NUDT1 NUDT15 NUDT5 NUFIP1 NUP205 NUP37 NUP54 NUP88 NUTM1 NUTM2G NXF2 NYX OAZ3 OGDHL OIP5 OLAH OMA1 OMP OOEP OR1E1 OR3A3 ORAI1 ORC1 ORC6 OTOA OTUD1 OVCA2 OVOL2 OXNAD1 OXT PA2G4 PABPC1L2B PACSIN1 PAGE2B PAICS PAK1IP1 PAPOLB PARK7 PARN PARP1 PARS2 PBDC1 PBX4 PCDHA13 PCED1B PCGF6 PCSK1 PCSK5 PDCD2L PDCL2 PDCL3 PDE6G PDF PDGFA PDHA1 PDHB PDIA4 PDK3 PDSS1 PELP1 PES1 PFAS PFDN2 PFDN4 PFDN6 PFKP PFN1 PGAM1 PGAM4 PGD PGM2 PGP PHB1 PHB2 PHC1 PHF5A PHKA1 PHLDA2 PHLDA3 PHOSPHO1 PIF1 PIGL PIK3CB PIM2 PIN4 PINX1 PIPOX PITPNC1 PITPNM2 PIWIL1 PIWIL3 PKD1L1 PKMYT1 PLA2G10 PLAAT3 PLAC8L1 PLAU PLBD1 PLEKHA8 PLEKHB2 PLK1 PLK3 PLK5 PLLP PMAIP1 PNMA5 PNO1 PNPLA5 POC5 PODXL POLR1C POLR2F POLR2H POLR3G POLR3K POMC POMP POP7 POU3F1 POU5F1 POU5F1B PPA1 PPAN PPARGC1B PPIA PPIF PPIH PPM1G PPM1H PPM1N PPP1CC PPP1R14B PPP1R2C PQBP1 PRAMEF1 PRAMEF11 PRAMEF12 PRAMEF2 PRAMEF20 PRAMEF4 PRAMEF6 PRAMEF8 PRB3 PRDM14 PRDM9 PRDX1 PRELID1 PRIM1 PRKACG PRKCG PROCA1 PROCR PRPS2 PRPSAP1 PRR13 PRR19 PRR22 PRR35 PSAT1 PSEN2 PSMA2 PSMA3 PSMA5 PSMB1 PSMB2 PSMB3 PSMB4 PSMB6 PSMB7 PSMC2 PSMC4 PSMD11 PSMD12 PSMG1 PSMG3 PSMG4 PSORS1C2 PSRC1 PSTK PTCD1 PTCH2 PTDSS2 PTGES2 PTMA PTPN12 PTPRR PTRH2 PTTG1 PUM3 PUS1 PUSL1 PWP2 PYGB PYGL PYM1 QRICH2 RAB15 RAB3B RABGGTB RAC3 RAD51 RAD54L RAN RANBP1 RANGAP1 RAP1GAP2 RASGEF1A RASGRP2 RASL10A RBM15 RBM28 RBM8A RBMXL2 RBPJ RBPMS2 RCC1 RCC2 RECQL4 REEP4 REEP6 RELL2 RENBP RESF1 REXO4 RFC2 RGCC RHEBL1 RHOXF1 RHOXF2B RMND1 RMND5B RNASEH1 RND2 RNF125 RNF126 RNF138 RNF181 RNF19B RNF44 ROMO1 RPA3 RPF2 RPGRIP1 RPL11 RPL12 RPL14 RPL24 RPL26 RPL26L1 RPL35 RPL36A RPL37 RPL38 RPL39 RPL39L RPL3L RPL8 RPLP2 RPP25 RPP40 RPS13 RPS14 RPS21 RPS24 RPS3 RPS8 RPSA RPUSD1 RPUSD3 RRAD RRAS2 RRP1 RRP12 RRP7A RRP9 RRS1 RSKR RTBDN RTP3 RUMY1 RUVBL1 RYR1 SACK1D SACK1F SACK1H SAPCD2 SCGB1D2 SDHB SEC14L4 SEC14L5 SEC61G SEH1L SEMA6A SENP2 SEPHS1 SEPHS2 SERPINB9 SERPINE1 SESN2 SET SF3A3 SH2B2 SH2D3A SH2D5 SHC3 SHISA5 SHISAL2A SHOC1 SHOX SHPK SIGIRR SINHCAF SIRT1 SKA3 SLC12A3 SLC16A1 SLC16A10 SLC16A3 SLC16A9 SLC25A16 SLC25A18 SLC25A29 SLC25A3 SLC25A33 SLC25A35 SLC25A38 SLC25A39 SLC25A44 SLC25A47 SLC25A5 SLC27A4 SLC29A2 SLC30A2 SLC35F2 SLC35F6 SLC39A10 SLC3A2 SLC45A4 SLC47A1 SLC4A11 SLC52A1 SLC52A3 SLC5A5 SLC5A6 SLC66A2 SLC66A3 SLC68A1 SLC6A3 SLC6A6 SLC6A8 SLC7A3 SLC8B1 SLCO1B1 SLCO4A1 SLCO5A1 SLIRP SLX1B SLX9 SMAGP SMN2 SNF8 SNRPA SNRPA1 SNRPB SNRPC SNRPD1 SNRPD3 SNRPF SNRPG SNTG2 SNU13 SNX2 SNX24 SNX5 SNX8 SOWAHD SOX15 SOX2 SP8 SPAG5 SPANXC SPATA22 SPATA24 SPATA31D1 SPATS1 SPC25 SPHK1 SPIC SPINK2 SPINT1 SPINT2 SPMAP2 SPMIP9 SPRED2 SPRY4 SPSB2 SPZ1 SRM SRMS SRRD SSB SSBP1 SSU72 SSX2 SSX4 ST8SIA5 STAG3 STAR STC2 STEAP1B STIL STIP1 STK31 STMN1 STOM STOML2 STRBP SUCLA2 SUGT1 SULT1A3 SULT4A1 SUN3 SURF2 SURF6 SUSD2 SUSD3 SV2C SYAP1 SYCP3 SYN2 SYN3 SYNGR3 SYT12 SYT2 TAF12 TAF13 TAF4B TAF6 TAF7L TALDO1 TARS1 TBC1D23 TBC1D7 TBCA TBCD TBPL2 TCEA1 TCERG1L TCF15 TCF7 TCL1B TCOF1 TDRD1 TDRD6 TDRD9 TEAD4 TEDC1 TENT5B TERF1 TERT TESK2 TESMIN TET1 TEX10 TEX11 TEX13B TEX14 TEX19 TFAP2C TFB1M TFB2M TFCP2L1 TFDP2 TGIF1 TGM7 TGS1 THOC5 TICRR TIGAR TIMCC TIMM10 TIMM13 TIMM44 TIMM50 TIMM8A TIMP4 TJP2 TJP3 TKT TLCD1 TM4SF19 TMC1 TMC7 TMEM154 TMEM160 TMEM183A TMEM31 TMEM41B TMEM52 TMEM69 TMX2 TNFRSF8 TNFSF9 TNNI3 TNNT1 TOE1 TOMM22 TOMM40 TOMM7 TOP1MT TPD52 TPI1 TPO TPRN TPRX1 TPST2 TRAF4 TRIAP1 TRIB3 TRIM28 TRIM43 TRIM49 TRIM58 TRIM60 TRIM61 TRIML2 TRIP13 TRMT1 TRNP1 TRPM2 TSACC TSBP1 TSGA10IP TSKS TSLIG1 TSPAN33 TTC1 TTLL12 TUBA1C TUBA3D TUBB4A TULP2 TXN TXNDC12 TXNDC17 TXNL4A TXNRD1 UBALD2 UBAP2 UBASH3B UBE2C UBE2G1 UBE2S UBE2T UBIAD1 UBQLN1 UCHL3 UGP2 UGT3A2 ULBP1 ULBP2 UMODL1 UMPS UNC13A UNG UPP1 UQCRH UQCRHL USP28 USP32 USP43 USP44 USP6 UTF1 UTP11 UTP14A UTP18 UTP6 UTS2R UXT VAT1 VAV2 VCY VDAC2 VENTX VGF VRK1 VSIG10 VSNL1 WARS1 WDHD1 WDR12 WDR4 WDR5 WDR55 WDR62 WDR74 WDR77 WDR87 WDR97 WIPF3 XRCC2 XTBD1 YARS1 YARS2 YBX2 YEATS4 YIPF4 YRDC ZAR1 ZCCHC9 ZDHHC12 ZDHHC19 ZDHHC23 ZFAND2A ZFP42 ZFP57 ZGRF1 ZIC3 ZMYND19 ZNF100 ZNF101 ZNF138 ZNF157 ZNF165 ZNF208 ZNF215 ZNF232 ZNF257 ZNF273 ZNF280A ZNF296 ZNF394 ZNF398 ZNF483 ZNF492 ZNF525 ZNF552 ZNF560 ZNF57 ZNF578 ZNF589 ZNF593 ZNF600 ZNF675 ZNF676 ZNF680 ZNF682 ZNF695 ZNF696 ZNF716 ZNF878 ZNF90 ZNF92 ZNHIT1 ZSCAN10 ZSCAN2 ZSCAN4 ZSWIM3 ZYG11A
